Paper: PMC7186370
Gene lists read by software from the paper's tables and supplementary files (Rummagene). Names were converted to human gene symbols, whatever the organism studied; row order is not kept.

Column: mmc9.docx-0-Gene_symbol
Caption: Supplementary Table 2This table depicts the kinases correlated with LIN28B expression in the TARGET database. P values and r values are listed
Genes (10): RPS6KA6, PBK, TTK, PLK4, MELK, PLK1, AURKA, BUB1, SRPK1, CDK1
